Gene lists read by software from the paper's tables and supplementary files (Rummagene). Names were converted to human gene symbols, whatever the organism studied; row order is not kept.

Genes (1173): AASDH, ABCA3, ABCB10, ACAA2, ACADSB, ACBD5, ACP1, ACP6, ACSF2, ACTB, ACTMAP, ACTR1A, ACTR3B, ACTR6, ACVR2A, ACYP2, ADA, ADAP1, ADCK5, ADCY9, ADD3, ADGRB3, ADNP2, ADSS2, AFAP1L1, AFF3, AFTPH, AGPAT5, AIFM3, AJUBA, AKAP13, AKR7L, ALAD, ALB, ALDH4A1, ALDH6A1, ALG10B, ALG5, ALKAL2, ALKBH3, AMER3, ANGEL2, ANGPT1, ANGPTL4, ANKRD28, ANKRD33, ANLN, ANO6, ANXA2R, ANXA5, ARAF, ARFGEF2, ARHGAP6, ARL13A, ARL4A, ARL6, ARPC1A, ARRB1, ARRDC4, ASB3, ASB6, ASCL1, ASGR1, ASIC2, ASTL, ATF6, ATG16L2, ATL1, ATN1, ATOSB, ATP11B, ATP1B3, ATP2B4, ATP5PB, ATP6V0E1, ATP6V1G2, ATXN10, ATXN2, ATXN7L2, B3GALNT1, B3GNT5, BAALC, BABAM2, BAG5, BAIAP2, BARHL1, BBC3, BCAS2, BCL11B, BCL2L1, BCL6, BCL7C, BDH1, BEX1, BHLHE40, BICD2, BIRC5, BKGD, BLCAP, BLVRA, BLVRB, BMERB1, BMP4, BMP7, BMPR1B, BOK, BRAF, BRCA2, BRD1, BRD2, BRD9, BSG, BTF3L4, BYSL, C11orf58, C12orf60, C17orf58, C1QL4, C1orf35, C1orf56, C3orf52, C3orf70, C6orf62, C8A, C8G, CA10, CA12, CABLES2, CABP7, CACNA2D3, CACNG4, CADM1, CADPS, CALCR, CAMK2A, CAMK2N2, CANT1, CARMIL1, CARS2, CAVIN4, CBFA2T3, CCDC102A, CCDC18, CCDC196, CCDC43, CCDC50, CCDC6, CCDC82, CCDC90B, CCDC97, CCK, CCL15, CCL17, CCND2, CCNP, CD274, CD44, CD7, CD96, CDC42BPB, CDC50B, CDCA4, CDCA7, CDH11, CDH15, CDH23, CDHR5, CDK17, CDK4, CDK5R2, CDKN1C, CDKN2C, CDR2L, CDX1, CDYL, CDYL2, CEBPG, CELSR1, CEP170, CEP43, CEP72, CERS2, CETN3, CFAP100, CFAP20, CFAP418, CFAP97D1, CFDP1, CFL1, CGB7, CHCHD7, CHRM4, CHST8, CIAO2A, CIC, CIDEB, CITED1, CITED2, CKAP2, CLEC16A, CLIC1, CLK4, CLN6, CLTB, CMC1, CNIH3, CNPY3, CNTN4, COA8, COL15A1, COL18A1, COL27A1, COPG2, COPZ2, COQ4, COQ6, COXFA4L2, CPAP, CPLX3, CPSF6, CRACDL, CREB5, CRIPT, CRTC3, CSE1L, CSH1, CSMD3, CSNK1G1, CT47A2, CTCF, CTF1, CTH, CTPS1, CTR9, CTSV, CUL2, CYB561, CYLD, DACH1, DAPK1, DAPK3, DCP1B, DCTD, DDAH2, DDIAS, DDIT3, DDR1, DDX23, DDX31, DDX46, DEDD, DEFA4, DENND4A, DEPDC5, DEXI, DGKE, DGKI, DGUOK, DHRS7, DHX34, DHX40, DIDO1, DIP2C, DIPK2A, DLG2, DLK1, DLX4, DMP1, DMWD, DNAJA3, DNAJB1, DNAJC10, DNAJC11, DNAJC15, DOK5, DOLK, DPH2, DPP6, DSCC1, DSP, DST, DSTN, DTNB, DUSP12, DUSP3, DUSP4, DYNLT2, DYRK2, DYRK3, DZANK1, E2F3, EBAG9, EBF3, EDN1, EEA1, EEF1AKMT3, EEF2, EEF2K, EEF2KMT, EFS, EGR2, EGR4, EHBP1, EIF3C, EIF3CL, EIF4E1B, ELAC2, ELMO3, ELOB, ELOVL2, ELP6, EMC1, EME1, ENOX2, ENPP7, EOMES, EPHB1, EPHB3, EPS15, ERBB3, ERCC6L, ERI2, ERLEC1, ERLIN1, ERMARD, ERMP1, ERRFI1, ESPN, ESRP1, ESRRG, ESYT2, ETV6, EVA1B, EXD1, EXOSC1, EXOSC8, FADD, FAM131C, FAM161B, FAM20C, FAM216A, FAM217B, FAM81A, FAM86B1, FANCG, FANCM, FANK1, FASTK, FAT1, FBLN1, FBXO11, FBXO17, FBXO45, FBXW2, FBXW5, FDPS, FFAR2, FGD4, FGF12, FGF3, FHIP2A, FIGN, FKBP3, FMN2, FMR1, FN3KRP, FNDC1, FOSB, FOSL2, FOXA1, FOXA2, FOXB2, FOXC2, FOXD2, FOXL1, FOXM1, FOXP1, FOXS1, FRAS1, FRG1, FSAF1, FSTL3, FXYD1, FZD3, FZD6, GAB3, GABARAPL2, GABRB3, GAD1, GALNT16, GART, GAS2L1, GATA2, GATA4, GATB, GCAT, GIT1, GJA5, GJD3, GK, GLI1, GLO1, GLRX3, GLTP, GMPPA, GNAQ, GNAS, GNPAT, GNS, GOLM1, GOLPH3L, GORASP2, GPC1, GPC6, GPM6B, GPN3, GPR101, GPR158, GPR63, GPR75, GPRC5B, GRB7, GREB1, GRHL2, GRIK3, GRIN1, GRIN2B, GRWD1, GSTM4, GSX1, GTF2F1, GTF2I, GTF2IRD2, GTF2IRD2B, GTF3C4, GTPBP10, GTPBP3, GZMM, H1-0, H2AC20, H2AC25, H2BC21, H2BC26, H4C11, HAAO, HAX1, HBQ1, HDAC3, HDAC4, HDHD5, HDLBP, HERC1, HEY2, HIRIP3, HK1, HLA-DOA, HLTF, HMG20B, HMGN2, HMMR, HMX1, HNRNPDL, HNRNPK, HNRNPL, HOOK3, HOXA13, HOXA7, HOXA9, HOXB7, HPCA, HPCAL1, HPS3, HRH3, HSD11B1L, HSD3B7, HSPBAP1, HTR1A, HTRA1, HYKK, ICAM5, IER2, IFI30, IFT20, IGF2BP1, IGF2BP3, IGFBP6, IGFBP7, IGFBPL1, IKZF2, IKZF5, IL17RC, IMP3, IMPA2, INO80E, INPP5B, IPPK, IREB2, IRF8, IRS2, IRX5, ISLR2, ITGA6, ITSN2, JADE3, JAG1, JAG2, JPH1, JUNB, KBTBD11, KBTBD2, KCND3, KCNH1, KCNMA1, KCNN1, KCNN2, KCNN4, KCTD14, KDELR2, KDM3B, KHDC1, KIAA0753, KIF13A, KIF15, KISS1R, KLHL2, KLHL32, KLHL41, KNL1, KNTC1, KRABD5, KRT38, KRT39, KRT8, KTI12, KTN1, L1CAM, LAMB1, LARGE1, LATS1, LBH, LBX1, LCA5, LCA5L, LCT, LDAH, LEF1, LENG9, LHB, LHFPL6, LHX1, LHX2, LIAT1, LIMD1, LIMS1, LIN52, LIPT1, LMF2, LPCAT3, LRP12, LRR1, LRRK1, LRSAM1, LSS, LTB4R, LTBP3, LY6E, LY96, LYPD6, LZIC, LZTS2, MACC1, MADCAM1, MAF, MAL2, MAML3, MAN1B1, MAN2C1, MAP1LC3A, MAP3K10, MAP4K3, MAP7D2, MAPK1, MAPKAPK5, MARCHF9, MATK, MAX, MBD6, MBOAT2, MCM2, MCM3AP, MCM8, MED1, MED13, MED20, MED30, MED7, MEIS1, METTL1, METTL13, METTL16, METTL17, METTL27, MGP, MGST2, MICOS13, MIOS, MLH3, MMP16, MN1, MON1B, MON2, MPHOSPH8, MRPL1, MRPL19, MRPL27, MRPL57, MRPS17, MRPS18B, MRPS28, MRPS33, MRPS6, MRPS9, MRTO4, MSC, MSH2, MSH5, MT2A, MTAP, MTF1, MTHFD1L, MTNAP1, MUC1, MUS81, MVD, MXI1, MYG1, MYH11, MYL12B, MYO6, MYO7A, MYOF, MYT1, N4BP1, NAA60, NAGK, NCCRP1, NCLN, NCOA3, NCR3LG1, NDUFAF1, NDUFAF6, NDUFB11, NDUFS2, NDUFS4, NEBL, NEIL1, NEMF, NEURL1, NFE2L1, NFE2L3, NFKBIA, NFKBIB, NFKBIL1, NFU1, NHS, NKTR, NKX6-1, NLK, NOC3L, NOS1, NOX4, NPAP1, NPM3, NPR1, NR2E1, NR2F2, NR2F6, NR4A3, NRCAM, NRDC, NRF1, NRROS, NSG1, NT5E, NTMT1, NTNG1, NTRK2, NUAK1, NUDCD2, NUP188, NUP210, OAF, OAS3, OLFM2, OPRD1, OR1B1, OR2A1, OR2B6, OR5B12, ORAI2, ORC5, OSR2, OTUD6A, OTX2, P3H3, PACS1, PADI2, PAG1, PAK2, PAN2, PAPOLA, PARD6B, PAX4, PAX6, PAXBP1, PCBP2, PCDH7, PCDH8, PCDHAC1, PCDHB9, PCDHGB6, PCF11, PDCL, PDE10A, PDGFA, PDPK1, PEG10, PER2, PER3, PERP, PEX13, PEX5, PEX5L, PEX6, PGAM5, PGAP6, PGD, PGM3, PHC1, PHF10, PIGC, PIGF, PIP5K1A, PKN1, PLAG1, PLEC, PLEKHN1, PLPPR1, PLXDC2, PLXNA2, PLXNC1, PMCH, PMVK, PNKD, PNPLA8, POLM, POLR3F, POP1, POU1F1, POU3F1, POU4F3, PPARG, PPCDC, PPIB, PPOX, PPP1R10, PPP1R17, PPP1R3B, PPP1R3F, PPP2CA, PPP2R5C, PRCP, PRDX1, PRIMA1, PRKAB2, PRKCG, PRKCH, PRKCZ, PRLHR, PRMT1, PROC, PROSER1, PRPF39, PRPF4, PRR15L, PSD3, PSMB9, PSMC3, PSMC4, PSMF1, PSPH, PTAFR, PTGER1, PTGER2, PTGIS, PTPN14, PTPN2, PTPN21, PTPRJ, PTPRU, PTPRZ1, PTRHD1, PTTG1IP, PYGM, PYM1, QPCTL, RAB11FIP3, RAB30, RAB40B, RAB40C, RAC2, RACK1, RAD51B, RAET1L, RAI14, RAMAC, RAMP3, RAP1B, RASIP1, RASSF3, RB1CC1, RBAK, RBKS, RBM10, RBM14, RBM17, RBM3, RBM39, RBP1, RCAN1, RETREG3, REX1BD, RFC2, RFTN1, RFWD3, RFX2, RGMB, RGS6, RHOBTB3, RIDA, RIMS1, RIPOR1, RMI1, RMND5B, RNASEH2A, RNF121, RNF32, RNF4, RNFT1, RPL12, RPP40, RPS12, RPS13, RPS27L, RPS6KB1, RSRC2, RTN1, RUNX1, RUNX2, RWDD2A, RXFP2, SAA2, SACK1A, SALL4, SAMD4A, SAP30, SART1, SASS6, SCFD1, SCGB1D4, SCNN1B, SCT, SDCCAG8, SDR16C5, SDR39U1, SECTM1, SELENOI, SELENOO, SEMA4B, SEMA6A, SEPTIN10, SEPTIN11, SERINC2, SERTAD2, SF1, SFXN1, SGCB, SGCE, SH2D3A, SH3BGR, SH3YL1, SHH, SHLD2, SIAH2, SIDT1, SIK2, SIRT2, SKA3, SKIDA1, SKIL, SKOR1, SLC14A1, SLC15A1, SLC16A5, SLC25A20, SLC25A24, SLC27A4, SLC32A1, SLC35D3, SLC35G1, SLC40A1, SLC49A3, SLC49A4, SLC5A3, SLC6A11, SLC7A10, SLC7A5, SLC9A8, SLITRK1, SMARCAD1, SMARCAL1, SMN1, SMN2, SNAI1, SNAPC3, SNAPC5, SNCB, SNRPA, SNUPN, SNX1, SNX24, SOCS5, SOD1, SON, SORCS1, SORT1, SOS1, SOWAHC, SOX4, SOX6, SP1, SP7, SP8, SPACA3, SPACA6, SPAG9, SPATS2L, SPG7, SPI1, SPMIP4, SPON2, SPRY1, SPRY2, SPTBN4, SPTSSB, SQLE, SRY, SSBP4, SSTR5, ST3GAL6, ST6GALNAC3, STAT1, STIL, STRADB, STRN4, STX10, STX11, STXBP5, SUFU, SULF2, SUPT16H, SUPT4H1, SV2C, SYF2, SYN1, SYT12, TACR1, TAF1A, TAF1D, TAL1, TAMALIN, TAS1R3, TAX1BP1, TBCB, TBCC, TBL1Y, TBX1, TBX10, TBX2, TBX4, TBX6, TECR, TEF, TERT, TESK2, TEX10, TFDP1, TFPI2, TGDS, TGFB3, THAP2, THBS2, THBS4, THRA, THRB, TIAM1, TIGD3, TJP2, TLK1, TM4SF1, TMC6, TMCO4, TMED5, TMEM126B, TMEM135, TMEM14C, TMEM151A, TMEM151B, TMEM184A, TMEM184B, TMEM248, TMEM268, TMEM38B, TMEM54, TMEM59L, TMEM74B, TMEM88, TMF1, TMOD4, TNIP3, TNPO2, TNPO3, TOB1, TOMM40, TOX2, TP53INP1, TPPP, TRAF3IP2, TRAK2, TREM2, TRERF1, TRHR, TRIB1, TRIM24, TRIM33, TRIM7, TRIP4, TRMO, TRMT13, TRMT6, TRPM7, TRUB2, TSC22D1, TSC22D2, TSGA10, TSHR, TSLIG3A, TSNARE1, TSPO, TSPYL5, TTC5, TTI2, TUB, TUBB2A, TUBD1, TUBG1, TXNDC12, TXNDC17, TXNRD2, UBAC1, UBE2D1, UBE2E2, UBE2T, UBQLN1, UBR1, UBR4, UCN, UEVLD, UFSP1, UGT1A1, ULK2, UMPS, UNC5B, USP36, USP9X, VAMP4, VAV3, VCAM1, VEGFC, VGLL4, VIPAS39, VKORC1, VPS4A, VSX1, WBP11, WDPCP, WDR53, WDR74, WDR77, WDR86, WDSUB1, WNT1, WNT11, WNT3, WNT5A, WRNIP1, WWP1, WWTR1, XPR1, YBEY, YES1, YIF1A, YPEL2, ZBED3, ZBTB41, ZCCHC14, ZCCHC7, ZDHHC11, ZDHHC14, ZDHHC16, ZDHHC18, ZDHHC2, ZEB2, ZFAT, ZFC3H1, ZFP36L1, ZFPM1, ZFPM2, ZFTRAF1, ZMYND11, ZMYND8, ZNF133, ZNF146, ZNF226, ZNF236, ZNF25, ZNF3, ZNF320, ZNF385B, ZNF425, ZNF428, ZNF439, ZNF449, ZNF471, ZNF502, ZNF512B, ZNF521, ZNF540, ZNF560, ZNF565, ZNF566, ZNF567, ZNF577, ZNF579, ZNF597, ZNF608, ZNF639, ZNF653, ZNF665, ZNF667, ZNF687, ZNF691, ZNF710, ZNF765, ZNF772, ZNF778, ZNF790, ZNF827, ZNG1A, ZNG1B, ZNG1E, ZNRD2, ZSCAN12
Column: thnov08p0972s2.xls-MTA3-GeneName
Caption: Supplementary Table S2: ChIP-on-chip results of SIX3, LSD1 and MTA3  Click here for additional data file

Genes (173): ABCA8, ACSM2B, ADAMTS19, AHNAK, ALG10, ALKBH3, ANGPTL4, ANKRD29, ANKRD33, APOH, ARL13A, ASGR1, ATP13A5, BHMT2, BMP7, BOK, BTNL3, CABP5, CACNA2D4, CADPS, CAVIN4, CBY2, CCDC196, CCM2, CDCA4, CDYL2, CEACAM21, CFHR2, CHN2, CKLF, CNGA2, CNTNAP2, COL15A1, COX16, CPLX3, CREB5, CT47A2, CTCF, CYLD, DAO, DCLRE1B, DCSTAMP, DENND4A, DHRS9, DMGDH, DMTF1, DNAH7, DNAH9, DOK5, ELAVL2, EPS15, ETV6, EZR, FAM222A, FANK1, FCHSD2, FEZF2, FKBP14, FLG, FMN2, FOXC2, FOXJ3, FSCB, GAB3, GAD1, GALNT16, GJA5, GLI1, GLIS3, GPR101, GPR155, GPR85, HDHD5, HTR1A, HTR2A, HTR4, HYOU1, IGFL1, IL1R2, IMPACT, INSL5, ITGA4, JADE3, JAG1, KCNC2, KCND2, KCNJ6, KRT82, KRT86, LAMB1, LRP12, LY6E, MGAM, MOGAT1, MTF1, NAAA, NCOA3, NEFH, NFASC, NPTX2, OLFM3, ONECUT1, OR1B1, OR6V1, PAX4, PCSK2, PIGC, PLEKHA8, PLPPR1, POU4F3, PPP1R17, PRAMEF10, PRLHR, PRR5, RAB30, RBP1, RNF32, RPS12, RSBN1, SAP30, SCGB1D4, SDR16C5, SERPINA10, SERPINA5, SIK2, SLC25A13, SLC9A8, SLC9B1, SLITRK1, SOX4, SP7, SPANXN2, SPANXN3, SPANXN4, SPON1, SRPX2, SST, STAT1, STEAP4, SYN1, SYT6, TAAR5, TADA1, TAF1A, TARS1, TBX1, TBX2, TCEAL8, TCHHL1, TFF1, TIPE3, TM4SF1, TMF1, TPH2, TREML1, TRHR, TSEN15, UNC80, USP8, VSX1, WDR74, WNT1, WNT3, WNT5A, XPOT, XPR1, ZEB2, ZFPM2, ZNF217, ZNF23, ZNF502, ZSCAN12, ZSCAN4
Column: thnov08p0972s2.xls-SIX3_LSD1-GeneName
Caption: Supplementary Table S2: ChIP-on-chip results of SIX3, LSD1 and MTA3  Click here for additional data file

Genes (139): ABCA3, ADNP2, ALKAL2, ALKBH3, ANGPT1, ANGPTL4, ANKRD33, ARL13A, ASB6, ASGR1, ATXN2, BDH1, BMP7, BOK, C1orf56, C3orf52, C8A, CADPS, CAVIN4, CCDC196, CCL15, CD96, CDCA4, CDKN1C, CDYL2, CFL1, CIDEB, CNTN4, COL15A1, CPLX3, CREB5, CT47A2, CTCF, CYLD, DENND4A, DOK5, DPP6, EPS15, ETV6, FANK1, FMN2, FOXC2, FOXS1, GAB3, GAD1, GALNT16, GATA2, GJA5, GLI1, GNAS, GPR101, HDHD5, HERC1, HLTF, HTR1A, IGFBP7, IPPK, IRF8, JADE3, JAG1, KIF15, LAMB1, LIMS1, LRP12, LTB4R, LY6E, LY96, MLH3, MRPL19, MTF1, MUS81, NAA60, NCOA3, NR2E1, NRF1, NSG1, OR1B1, OR2A1, OTUD6A, PAX4, PCDHB9, PIGC, PLPPR1, POU4F3, PPP1R17, PRLHR, PTGIS, PTPN21, PTTG1IP, PYM1, RAB30, RBP1, RFC2, RNF32, RPS12, RPS6KB1, SAP30, SCGB1D4, SDCCAG8, SDR16C5, SEPTIN11, SIK2, SLC9A8, SLITRK1, SOX4, SP7, SPG7, SPI1, STAT1, STX11, SYN1, TAF1A, TBX1, TBX2, TBX4, TM4SF1, TMF1, TMOD4, TRHR, TTC5, UGT1A1, VAV3, VSX1, WDR53, WDR74, WNT1, WNT3, WNT5A, XPR1, ZBED3, ZEB2, ZFAT, ZFPM2, ZNF502, ZNF577, ZNF597, ZNF765, ZNF827, ZSCAN12
Column: thnov08p0972s2.xls-SIX3_MTA3-GeneName
Caption: Supplementary Table S2: ChIP-on-chip results of SIX3, LSD1 and MTA3  Click here for additional data file

Genes (247): ACAA2, ACP6, ACTB, ACTMAP, AJUBA, ALG10B, ALKBH3, AMER3, ANGPTL4, ANKRD33, ANLN, ANO6, ANXA5, ARL13A, ARL4A, ASGR1, ATP11B, ATXN7L2, BAALC, BABAM2, BARHL1, BCAS2, BEX1, BICD2, BMP4, BMP7, BOK, BSG, CA10, CABP7, CADPS, CALCR, CARMIL1, CAVIN4, CCDC196, CCL17, CDCA4, CDH23, CDK5R2, CDYL2, CFDP1, CHST8, CITED1, CITED2, CLIC1, CNIH3, COL15A1, COPG2, CPLX3, CPSF6, CREB5, CT47A2, CTCF, CTPS1, CUL2, CYLD, DDIAS, DEFA4, DENND4A, DLG2, DOK5, DPH2, DST, DSTN, E2F3, EDN1, EEA1, EGR4, EHBP1, EIF4E1B, ENOX2, EPHB3, EPS15, ESYT2, ETV6, FANK1, FGF12, FIGN, FMN2, FMR1, FOXC2, FRG1, FSAF1, GAB3, GABARAPL2, GAD1, GALNT16, GATB, GIT1, GJA5, GLI1, GNAQ, GNPAT, GOLM1, GORASP2, GPR101, GPR158, GPR63, GRIK3, GRIN1, GSX1, H2BC26, HBQ1, HDAC3, HDHD5, HMGN2, HNRNPK, HPCA, HRH3, HTR1A, IFI30, IFT20, IREB2, JADE3, JAG1, JPH1, KCNH1, KDM3B, KRT38, L1CAM, LAMB1, LCA5L, LEF1, LRP12, LY6E, MACC1, MAL2, MAPK1, MAX, MED1, MIOS, MMP16, MRPS9, MSH5, MTAP, MTF1, MYT1, NCOA3, NFU1, NRDC, NTNG1, NUDCD2, OAS3, OLFM2, OR1B1, ORC5, PARD6B, PAX4, PCDH7, PCDH8, PEX5L, PIGC, PLPPR1, PLXNA2, PLXNC1, POU4F3, PPP1R17, PPP1R3F, PPP2CA, PRCP, PRKCG, PRLHR, PRMT1, PRPF4, PSMB9, PTPN14, RAB30, RAI14, RBKS, RBM17, RBM3, RBP1, RFX2, RIMS1, RMI1, RNF32, RNFT1, RPS12, SAA2, SACK1A, SAP30, SCFD1, SCGB1D4, SDR16C5, SDR39U1, SEMA6A, SH3BGR, SIK2, SKOR1, SLC40A1, SLC9A8, SLITRK1, SMARCAL1, SNCB, SNRPA, SOCS5, SOD1, SOX4, SP7, SPAG9, SPTSSB, SRY, STAT1, SYN1, TAF1A, TBL1Y, TBX1, TBX2, TEX10, TIGD3, TM4SF1, TMEM126B, TMEM151A, TMEM151B, TMF1, TREM2, TRHR, TRPM7, UCN, UMPS, VAMP4, VCAM1, VSX1, WDR74, WDR77, WNT1, WNT3, WNT5A, WWP1, XPR1, YIF1A, YPEL2, ZBTB41, ZCCHC14, ZEB2, ZFPM2, ZMYND11, ZNF133, ZNF25, ZNF3, ZNF502, ZNF565, ZNF579, ZNF639, ZNG1B, ZNG1E, ZSCAN12
Column: thnov08p0972s2.xls-LSD1_MTA3-GeneName
Caption: Supplementary Table S2: ChIP-on-chip results of SIX3, LSD1 and MTA3  Click here for additional data file

Genes (77): ALKBH3, ANGPTL4, ANKRD33, ARL13A, ASGR1, BMP7, BOK, CADPS, CAVIN4, CCDC196, CDCA4, CDYL2, COL15A1, CPLX3, CREB5, CT47A2, CTCF, CYLD, DENND4A, DOK5, EPS15, ETV6, FANK1, FMN2, FOXC2, GAB3, GAD1, GALNT16, GJA5, GLI1, GPR101, HDHD5, HTR1A, JADE3, JAG1, LAMB1, LRP12, LY6E, MTF1, NCOA3, OR1B1, PAX4, PIGC, PLPPR1, POU4F3, PPP1R17, PRLHR, RAB30, RBP1, RNF32, RPS12, SAP30, SCGB1D4, SDR16C5, SIK2, SLC9A8, SLITRK1, SOX4, SP7, STAT1, SYN1, TAF1A, TBX1, TBX2, TM4SF1, TMF1, TRHR, VSX1, WDR74, WNT1, WNT3, WNT5A, XPR1, ZEB2, ZFPM2, ZNF502, ZSCAN12
Column: thnov08p0972s2.xls-Common-GeneName
Caption: Supplementary Table S2: ChIP-on-chip results of SIX3, LSD1 and MTA3  Click here for additional data file

Paper: PMC5817105 (part 2 of 2)
